Gene lists read by software from the paper's tables and supplementary files (Rummagene). Names were converted to human gene symbols, whatever the organism studied; row order is not kept.

Genes (48): AIFM1 ATF4 BAK1 BCL2L13 CHCHD4 CYCS DIABLO DNM1L ENDOG FIS1 FUNDC1 HTRA2 IL1B IRF3 IRF7 ITPR3 MCL1 MCU MFF MFN2 MICU1 MICU2 MIEF1 MIEF2 NANOG NLRP3 NLRX1 OPA1 PARL PDK2 PDZD8 PINK1 POU5F1 PRKN RAF1 RMDN3 SOX2 STING1 TIMM17A TOMM22 TP53 TRADD TRAF3 VAPB VDAC1 VDAC2 VPS13A ZFP42
Column: rsob-9-190126.nxml--gene
Caption: significant interplay across various pathways, examples of which we will highlight throughout this review (**table 1**)  Full names and identifiers of proteins discussed in this reviewMitofusin 1MFN2OPA1DNM1LFIS1MFFMIEF1MIEF2translocase of the outer membrane 70VDAC1ITPR3RMDN3VAPBVPS13APDZD8mechanistic target of rapamycin kinase; serine/threonine protein kinase mammalian target of rapamycinTP53solute carrier family 8 member A3MCUMICU1MICU2CHCHD4mitochondrial antiviral signalling proteinTRADDTRAF3TMEM173IRF3IRF7NLRX1NLRP3IL1BK-Ras proto-oncogene, GTPaseRAF1PDK2POU5F1SOX2NANOGZFP42BCL2 associated X, apoptosis regulatorBAK1CYCSDIABLOHTRA2ENDOGAIFM1VDAC2activating transcription factor 5ATF4TIMM17AMCL1PINK1PRKNPARLTOMM22FUNDC1BCL2L13

Paper: PMC6731593
